Paper: PMC11008873
Source: Rummagene, which extracts columns of genes from supplementary tables. Genes are given as human symbols even where the study used another organism, and not in the table's order.

Column: pone.0301416.s003.xlsx-identified_proteins-Unnamed_2
Genes (293): A1BG, A2M, ABI3BP, ACTB, ADA2, ADAMTSL2, ADAMTSL4, ADIPOQ, AEBP1, AFM, AGT, AHSG, AMBP, ANG, ANGPTL3, ANGPTL4, ANXA2, APCS, APOA1, APOA2, APOA4, APOB, APOC1, APOC3, APOC4, APOD, APOE, APOF, APOH, APOL1, APOM, APP, ASPN, ATRN, AZU1, B2M, BCHE, BPI, C1QA, C1QB, C1QC, C1R, C1S, C2, C3, C4A, C4B, C4BPA, C4BPB, C5, C6, C7, C8A, C8B, C8G, C9, CALML5, CCN2, CD14, CD44, CD5L, CD93, CDC5L, CDH1, CETP, CFB, CFD, CFH, CFHR1, CFHR5, CFI, CFL1, CFP, CHI3L1, CHL1, CILP, CLEC3B, CLSTN1, CLU, CNTN4, COG3, COL18A1, COL1A1, COL1A2, COL5A2, COL6A1, COL6A3, COLEC10, COLEC11, CP, CPB2, CPN1, CPN2, CRP, CRTAC1, CSF1R, CST3, CTSG, CTSS, DBH, DCD, DNAJB11, DSC1, DSC3, DSG1, ECM1, ENPP2, F10, F11, F12, F13A1, F2, F5, F7, F9, FAM20C, FBLN1, FCGR3A, FCN2, FCN3, FGA, FGB, FGG, FLNA, FN1, FRZB, FST, GC, GFRA2, GGH, GGT1, GLG1, GLIPR2, GNA13, GNPTG, GP1BA, GPLD1, GPNMB, GPX3, GSR, H1-4, H1-5, H2AZ2, H2BC15, H4C1, HABP2, HBA1, HBB, HMGB2, HP, HPR, HPSE, HPX, HRG, HSP90B1, HSPA5, HYDIN, IGF1, IGFALS, IGFBP2, IGFBP3, IGFBP4, IGFBP5, IGFBP6, IGFBP7, IGLL1, IGLL5, ITGA2B, ITIH1, ITIH2, ITIH3, ITIH4, JCHAIN, JUP, KLKB1, KNG1, KRT2, KRT6B, LAMA2, LBP, LCAT, LCN2, LECT2, LGALS3BP, LOC102724971, LOX, LPA, LRG1, LTF, LUM, LYVE1, LYZ, MANF, MASP1, MASP2, MBL2, MCAM, MGP, MINPP1, MMP2, MMP9, MMRN1, MPO, MSN, MST1, MYL6, NACA, NEO1, NPNT, NRP1, ORM1, ORM2, PCOLCE, PCSK6, PCYOX1, PEBP4, PF4, PGLYRP2, PIGR, PLA2G7, PLEK, PLG, PLTP, PLXDC2, PODN, PON1, PPBP, PPIB, PRG4, PROC, PROS1, PROZ, PTGDS, PTPRB, PTPRS, PZP, QSOX1, RARRES2, REDIC1, REG3A, RNASE1, RNASE4, ROBO1, RWDD1, S100A12, S100A8, S100A9, SAA1, SAA2-SAA4, SELENOP, SELL, SERPINA1, SERPINA10, SERPINA3, SERPINA4, SERPINA5, SERPINC1, SERPIND1, SERPINE1, SERPINE2, SERPINF1, SERPINF2, SERPING1, SLIT1, SOD3, SPON1, SPP2, SSC5D, ST13, STXBP5, SUMF2, TF, TFPI, TGFBI, THBS4, TIMP1, TIMP2, TIMP3, TMEM132C, TNC, TNXB, TPM3, TRPV5, TTN, TTR, UFL1, UGT1A6, VASN, VEGFC, VPS13D, VTN, VWF, YWHAZ

Column: pone.0301416.s003.xlsx-identified_proteins-Unnamed_7
Genes (283): A1BG, A2M, ABI3BP, ACTB, ADA2, ADAMTS13, ADAMTSL2, ADAMTSL4, ADIPOQ, AGT, AHSG, AMBP, ANG, ANGPTL3, ANGPTL4, ANXA2, APCS, APOA1, APOA2, APOA4, APOB, APOC1, APOC3, APOC4, APOD, APOE, APOF, APOH, APOL1, APOM, APP, ASPN, ATF6B, ATRN, AZU1, B2M, BCHE, BPI, C1QA, C1QB, C1QC, C1R, C1S, C2, C3, C4A, C4B, C4BPA, C4BPB, C5, C6, C7, C8A, C8B, C8G, C9, CAT, CCN2, CD14, CD5L, CD93, CDC5L, CDH1, CFB, CFD, CFH, CFHR1, CFHR2, CFHR5, CFI, CFL1, CFP, CHI3L1, CLEC3B, CLSTN1, CLU, COG3, COL18A1, COL1A1, COL1A2, COL6A1, COL6A3, COLEC10, COLEC11, CP, CPB2, CPN1, CPN2, CRP, CRTAC1, CSF1R, CST3, CTSG, CTSS, DBH, DCD, DSC1, DSC3, DSG1, DSP, ECM1, ENPP2, EPB41, F10, F11, F12, F13A1, F2, F5, F7, F9, FAM20C, FBLN1, FCGR3A, FCN2, FCN3, FGA, FGB, FGG, FLNA, FN1, FST, GAPDH, GC, GFRA2, GGH, GLG1, GLIPR2, GNA13, GNPTG, GP1BA, GPLD1, GPNMB, GPX3, GSR, H1-4, H1-5, H2AZ2, H2BC15, H4C1, HABP2, HBA1, HBB, HP, HPR, HPSE, HPX, HRG, HSP90B1, HSPA5, HYDIN, IGF1, IGFALS, IGFBP2, IGFBP3, IGFBP4, IGFBP5, IGFBP6, IGFBP7, IGLL1, IGLL5, INTS4, ITGA2B, ITIH1, ITIH2, ITIH3, ITIH4, JCHAIN, JUP, KLKB1, KNG1, KPRP, KRT2, KRT6B, LBP, LCAT, LCN2, LCP1, LECT2, LGALS3BP, LOC102724971, LOX, LPA, LRG1, LTF, LUM, LYZ, MASP1, MASP2, MBL2, MCAM, MGP, MINPP1, MMP2, MMP9, MMRN1, MPO, MSN, MST1, MYL6, NACA, NEO1, NOP56, NPNT, NRP1, ORM1, ORM2, PCOLCE, PCSK6, PCYOX1, PDIA3, PEBP4, PF4, PGLYRP2, PIGR, PLA2G7, PLEK, PLG, PLTP, PLXDC2, PON1, PPBP, PPIB, PRDX2, PRG4, PROC, PROS1, PROZ, PTGDS, QSOX1, RARRES2, REDIC1, REG3A, RNASE1, RNASE4, RWDD1, S100A12, S100A8, S100A9, SAA1, SAA2-SAA4, SELENOP, SELL, SERPINA1, SERPINA10, SERPINA3, SERPINA4, SERPINA5, SERPINA6, SERPINC1, SERPIND1, SERPINE2, SERPINF1, SERPINF2, SERPING1, SLIT1, SOD3, SPON1, SPP2, SSC5D, ST13, STXBP5, TF, TFPI, TGFBI, THBS4, TIMP1, TIMP2, TIMP3, TKT, TNC, TNXB, TRPV5, TTN, TTR, UFL1, UGT1A6, VASN, VPS13D, VTN, VWF, WRAP73, ZNF853
